Paper: PMC11873033
Source: Rummagene, which extracts columns of genes from supplementary tables. Genes are given as human symbols even where the study used another organism, and not in the table's order.

Column: 41598_2025_Article_87674.nxml-Table_1-Protein
Genes (5): ARRDC1, CD63, CD81, CD9, GAPDH
